Paper: PMC9773144
Source: Rummagene, which extracts columns of genes from supplementary tables. Genes are given as human symbols even where the study used another organism, and not in the table's order.

Column: fncel-16-1050432.nxml--Unnamed_0
Caption: after normalization with GAPDH expression. Primers used in the current study are listed in **Table 1**  List of primersAPPDYRK1ABACE2RCAN1CSTBDSCAMGAPDH
Genes (7): APP BACE2 CSTB DSCAM DYRK1A GAPDH RCAN1
